Paper: PMC10819744
Gene lists read by software from the paper's tables and supplementary files (Rummagene). Names were converted to human gene symbols, whatever the organism studied; row order is not kept.

Column: mmc1.docx-0-Gene
Genes (6): BDNF, CNTF, MBP, NGF, NRP2, PMP22
